Paper: PMC11581968
Source: Rummagene, which extracts columns of genes from supplementary tables. Genes are given as human symbols even where the study used another organism, and not in the table's order.

Column: Table3.xlsx-Sheet1-Table_S3_Multiple_topological_analysis_results_of_the_hub_genes
Genes (16): BCL6, CCL21, CLDN2, CXCL1, CXCL2, CXCL3, FOXQ1, IRF4, LCN2, LMO2, NHSL1, NID1, PADI2, PDCD4, RIMKLA, THRB
